Paper: PMC2813300 (part 2 of 2)
Gene lists read by software from the paper's tables and supplementary files (Rummagene). Names were converted to human gene symbols, whatever the organism studied; row order is not kept.

Column: pone.0008960.s011.xls-human_ESC-like_module-Gene_Symbol
Genes (1220): SEMA3A, AURKA, PSMD1, VBP1, TP53, PPP1CA, SCNN1A, B9D1, PIN4, MRTO4, APOO, KDSR, NDUFB10, MRPS26, SDHB, RPS3, MRPL14, NIF3L1, FLAD1, ENO1, SLC39A10, EIF4E, ACOT13, CYB5B, GRPR, PIK3CB, RPL15, SRP68, NFE2L3, G3BP2, NUP155, CDCA5, UBASH3B, C1QBP, PAK1, CDCA8, PALM2AKAP2, CYP26A1, BCOR, MRPS7, PGD, NMB, SAPCD2, GSTO1, VRTN, GGT5, FAU, EEF1E1, BIRC5, C2CD5, MRPS2, ARAP3, UBE2V2, CTPS1, PUS1, SUMO1, ELF3, NMRK2, EIF4EBP1, CDH1, POSTN, UBE2K, NLN, RALA, MND1, GCHFR, SINHCAF, RBM28, MAZ, PBX1, MTHFD1, SPINT1, MAPK1, PIM1, DNMT1, ACAD8, CBS, GUCA1A, CHD6, STC2, APOH, SLC25A5, FADS1, RUVBL1, PDIA4, APRT, PPP4C, CLDN4, NOTCH3, MRPL16, CACHD1, PROM1, GFPT1, CMAS, CENPF, NR3C1, MTF2, RPL23, AP1M2, KIF14, ARHGEF9, DARS2, XPOT, CDKN1C, SNRPF, KCNK1, EIF6, GFPT2, F2RL1, LY9, SS18L2, RPS23, CYP2S1, FH, ZNF48, ITGA3, PLAAT3, PSMB6, FGD1, BUB1B, KIF20B, RRM2, RAD23B, SKP2, BTF3, TSN, TBCD, CEMIP2, TTK, PRKCI, WDR18, SERBP1, SLC3A2, PLS3, TCF7L1, RACGAP1, NELFE, CCNE1, H2AZ1, EXTL3, CALB1, FOXH1, FABP5, COXFA4, GABRA1, VSNL1, ZC4H2, RCE1, CHTOP, RPS27L, GART, MRPS24, METTL9, LONP1, POLRMT, PMS1, EPHX3, H2AC7, LRRC8A, MRPS23, INAVA, MAL2, ZDHHC18, DCP2, CBR3, ERBB2, CCT5, NUDT15, SDHC, GJC1, MRPS18B, CCNC, ZNF281, SUPT4H1, RRM2B, LITAF, SSRP1, PPAT, FBL, ATP5F1B, KDR, HNRNPR, CTNNBIP1, CD9, RPA2, EIF3L, PHB1, TMEM98, KHDC1, NDUFA7, HADH, NCBP2, TGIF1, KIF11, BTC, CRMP1, NAP1L1, DDX18, EMC9, SF3B5, MASTL, NAP1L3, CETN3, RCN2, GSTP1, PUS7, PKIB, ETV1, LRP4, KCNS3, APOC1, RPS20, TRAPPC14, HMGN4, CD24, BUB1, PUM3, MRPL11, ANP32E, PLD2, ZNF473, UQCRC1, LEFTY1, CCNB1, NDUFAB1, CARHSP1, NEK6, FDPS, HAUS1, PSMD14, ATP5PO, NDUFV2, CDC7, KRAS, PSMD8, ACTL6A, ID3, RCC1, PMEL, MCM6, SERPINH1, CGN, COX7A2, UQCRH, TNFRSF12A, MRPS17, COX6B1, PHACTR1, TIMCC, FAM241B, PTMS, E2F1, AK4, EMC8, TENT5B, UMPS, CCND1, RYBP, UBE2G1, MYBL2, GOT2, IGDCC3, SACK1H, FOXM1, PSMA5, EIF1B, FZD5, RPS6, KDM2B, SEC61G, TIAM1, PARP1, UCHL1, CKS1B, EEF2, AEN, ACAT1, CDCA7, TEAD4, ACTN3, GPR176, RPS24, SNRNP40, PPM1G, TUBB, CBFB, COX7C, ALDOA, SARDH, M6PR, WEE1, SSB, ZNF711, YIPF6, CDC25C, HAT1, NTS, MTIF2, EIF4B, MAPK14, GRHPR, HSD17B10, SCG3, EIF3K, PPP1R16B, NPM1, MCM3, GMNN, WARS1, SUDS3, MT1X, DDX21, SNAPC2, KIF20A, KIF2C, RAB5A, PCNA, ATP5ME, VASP, CAPG, PMPCA, SYNGR3, MRPL39, TMEFF1, ATP1B3, NCAPH, LTA4H, GPX1, NOPCHAP1, KDM5B, ERP29, CCNF, DESI2, FAM216A, FTSJ1, KIF4A, ERBB3, LARP4, LPCAT4, PLCXD1, CTSC, PTBP1, BPNT2, DNAJA2, KRT8, PMAIP1, DHX9, RPL22, GMPR2, LRIG1, NDUFB8, XPO7, RIDA, ESRP1, SMC4, DHX33, RUVBL2, SNRPB2, SUGT1, PSMB8, RPL27A, MRPL15, C17orf75, RPS6KA1, IARS1, GPR19, FKBP4, ZNF22, PXDN, APEH, SCG5, KIF22, G3BP1, CDK4, NDUFA11, LAGE3, MTARC1, KIF5C, KLK8, PRICKLE1, KYAT3, PRDX5, TOMM22, STOML2, C1GALT1, SNRPD1, LMNB1, MYO10, CRISPLD1, MRPL2, KYAT1, CLIP2, DLG3, PSME3, LAPTM4B, SACK1D, TSPAN13, SLC38A1, MRPS12, SLC22A23, PSMG3, CPXM1, CHST4, TIMM23, CSNK2A1, TRAIP, SLC25A4, NUDT21, AKIRIN1, HSPA14, CCND2, COA1, PIM2, MRPL13, RBMX, NDUFS2, OTX2, PDCD2, TNPO1, LCMT1, MCTS1, NDUFS8, DENND11, MIS18A, HSPE1, TTF2, MTHFD2, DLGAP5, POLD1, SNRPC, TEAD2, SLC25A1, RFC2, DMKN, SUB1, WRN, HSPA2, FKBP10, ERVH48-1, LDHB, CBX3, CSRP2, GPC4, SCGB3A2, MYCL, UQCR11, CA14, TPX2, PLK4, EFTUD2, FOXA1, ATP5MC1, BNIP3, MSMO1, PSMD3, SNRPN, CLNS1A, MCM2, HSPA9, INTS13, RRP9, MRPL4, FUBP1, LSM7, SMC2, SMARCD1, MDH1, B3GNT2, NCAPG2, PTK7, RAD54B, RRAS2, PPP1CC, CNN2, TTYH3, OPA1, DNMT3B, DNPH1, RPS12, TOX3, MAPK13, SEPHS2, STIP1, NDUFB1, SCO1, DPP3, MCM4, STAT1, OGDHL, DAP3, TUBG1, U2AF1, CLIC3, BCKDK, GTF3C2, NDUFA3, EMG1, ANK2, BUB3, GPN3, ANAPC1, NIP7, FARSB, ZNF354C, FAM117A, HLTF, CACNA2D2, THAP11, DLAT, THY1, TESMIN, KHDRBS1, NUP54, MON1B, GNA14, SET, NOL11, FKBP3, MVP, CDC37, YY1, DCPH1, PABPC1, CCS, TRIP13, MTHFD1L, DHRS13, RBPMS2, TFB1M, UNC13A, NHSL3, PRDX1, MRPL37, BANF1, CYC1, RAB3B, IVNS1ABP, SLIRP, PPT2, COBL, DYNC1H1, HERC5, NT5DC2, FRAT2, ZNF195, NRAS, KPNA2, RASGEF1A, ABCB7, TXNRD1, CDH3, TRAF4, GRTP1, SLC25A6, CAPZA2, NLE1, EXOSC4, AASS, SF3B6, TIMM17B, GJA1, RFC4, AURKC, NIFK, RPL11, DSCC1, CIAO2A, GATD3, BMP4, NDUFA9, PLIN2, DPEP3, KRTCAP3, CRB3, ZNF593, EBNA1BP2, MSH2, ATP7B, CISD1, TNNT1, WDHD1, APEX1, ORC1, DNMT3A, RAB38, PQBP1, ARID3B, CDKN3, UGDH, PIR, TRUB2, ATP5PD, ATP5PF, NDUFS4, ALDH18A1, PTTG1, MDH2, SMNDC1, ME2, SS18, UCK2, NDC80, CRABP2, UGP2, RPL31, DARS1, SHISA5, RPS16, USP9X, NUP107, KIF23, PTPRF, LBH, NUDCD2, ENO2, HNRNPL, SART3, UNC13B, TNFRSF8, ALDH1B1, ADSL, AP2B1, CD276, WDR12, CALU, EIF5A, TCF19, PDZD4, DTYMK, RAB3A, GNPDA1, HEY2, XRN2, EIF3E, RPS27, MID1IP1, ZNF232, TUBA4A, SEPHS1, ZNF516, NAP1L2, DDX11, PHF20, PRKAR2B, SNRPE, TMEM169, S100A11, SOX2, CBR1, FOXA3, SLC25A11, CLPP, KGD4, ITM2C, FZD7, DOHH, MVD, KDM4A, TFAM, HNRNPK, BAX, RPS19, TIMM44, STC1, NR2F6, ACVR2B, PCDHB2, RPL30, PRMT2, ATP5MF, MCM5, DHCR7, MRPS21, HK1, RASL11B, GLRX3, SPAG5, PA2G4, GYG2, DEK, HMGB2, POLQ, TP53RK, MYC, ENSA, TGIF2, CSE1L, NDUFB11, RPL18, TARS2, SNRNP200, LSM6, FADS2, DPY30, PPP2R1A, SNX5, NASP, GEMIN7, P3H3, PNPT1, CDK6, GPR160, MBL2, HDAC1, NME4, PPIH, RPL29, MAPRE1, NCAPD2, ILF3, GLA, MEIS1, ERCC6L, SOX3, NLRP2, RPS10, ZNF589, RCAN1, HIC2, POP7, SEMA4C, HNRNPAB, TXNL4A, EIF3A, PHLPP1, CD8A, CDC25A, PSMA2, COX7B, MRPS16, ACLY, THOC3, ZNF394, CCNB2, ZNF653, SNRPB, GTF2E1, IGSF3, DTL, AMOTL2, TP53I3, CNOT12, TOP1, ARHGEF16, VRK1, SEPTIN3, NSDHL, LSM10, NES, FARSA, LSM4, PAPSS2, AGO1, HELLS, CENPE, LMNB2, CD200, MRPS30, GSPT2, SDHD, MRPS28, POLR2E, MRS2, RPP40, UQCRFS1, NPY5R, CKMT1B, MAP2K1, RPRD1A, TRIP6, ST18, NLGN4X, COX5B, ANAPC7, TNNI3, RPUSD1, NUSAP1, PSMC3, ECH1, NHP2, RPA3, DUSP6, MED22, RPP25, UBE2C, PRMT3, LOXL2, PIH1D1, LYPLA1, RPN2, GTSE1, SECISBP2, NONO, NUDT1, TALDO1, GRSF1, MFAP2, ZBTB3, NDUFA2, PFN1, HMGA1, NANOG, CHEK2, NTHL1, SMPDL3B, HPS3, MRPS27, NIPSNAP1, IPO9, TOMM7, HMMR, GINS4, RALY, NUCLEOLIN, ARL3, FADD, NOP10, CYCS, PRIM1, HMGB3, NQO2, ZW10, VASH2, CNTNAP2, BIK, CTNNA1, OTUB1, CLSPN, XRCC5, EXOSC9, TAF15, NME1, TIMM10, CHAF1A, COX7A2L, PDK1, HNRNPH2, CHEK1, SLC36A4, GDF3, PRDX2, ORC3, ETFA, RPLP0, EIF2AK1, LYPLA2, IMPA2, CRY1, EPHB4, KRT18, GRB7, NEK3, PELI1, CXCL6, EXOSC8, AURKB, SLC44A1, SALL2, ADCY2, VCAN, KEAP1, ADNP2, TTC9, DAZAP1, GPM6B, POLR3A, ALKBH7, SMARCC1, UBA52, DUSP5, RRM1, ANKS6, HNRNPA2B1, HSD11B2, SYNCRIP, LCK, CDK7, ATP5MC2, SPSB2, RPS13, ZNF217, RAB34, E2F5, PRMT1, FECH, EIF2S3, TERT, FSD1, BARD1, MRPL22, PHF5A, FGF13, ADISSP, SKA2, ELOVL6, CALR, BMPR1A, EIF4A1, ADGRL2, SC5D, CDC20, PRKDC, CXADR, SESN2, KIFC1, TAF12, BAK1, SNRPA1, LRRN1, EIF4H, GPI, SLC2A1, SLC29A4, KAT7, ZIC3, SPRY4, EXOSC7, LPCAT1, FNBP1L, ATP5MC3, TRAPPC4, GABRB3, CDK5, NEBL, NEK2, WDR77, SNX15, MED14, BMP7, KATNB1, CNKSR1, RBM14, TFAP2C, EIF3I, MID1, NDUFB7, COX15, FUS, GLT1D1, STX3, POLR2F, ALDH7A1, BLM, MT1H, SPRY2, CYFIP1, RFC3, JARID2, GLO1, MCM7, OCIAD2, LSM5, RPS8, PRIM2, PODXL, RPL13, PSRC1, PIPOX, CDK16, SNRPA, ZNHIT3, CDCA3, ST6GALNAC4, LIG3, SALL1, GALNT12, YARS2, ABHD17B, FDXR, PPIF, RAB17, SORL1, SLC29A1, SLC29A2, TNFRSF11B, ETV4, RPL6, TIMM13, IARS2, SEMA6A, UQCRC2, JADE1, POLE2, DBNDD1, ZNF697, ERRFI1, FZD8, MRPL12, SF3A3, TOP2A, PRPS1, PDPN, THYN1, POLG2, PYCARD, N4BP2, SENP3, ACACB, CASP3, LRP8, CHCHD1, EBP, KRT5, GEMIN6, SPRED1, POLR3E, CDC6, NBPF15, IMP3, PLK1, SHC1, PARD6G, ABRACL, TIMM8A, PSMB5, HNRNPA1, UTP18, ISX, GRAMD1A, SLC2A3, SURF1, PTPRU, LEFTY2, LSM2, VPS25, KIF18A, HMGN5, MNAT1, HMGCR, RPS21, PTMA, SRP72, PCBP1, GABARAPL1, NECTIN2, TAF9B, ATP5F1C, CCNA2, AZIN1, DBF4, CHCHD2, PPP2R1B, COQ3, BEX3, TCOF1, ZMAT4, ETV5, PCDH1, PRDX3, SMS, EIF2S2, TBL1XR1, PECR, FGFR2, CKAP2, RPS5, DDX25, NOP16, RPL10A, L1TD1, EXO1, MAD2L1, RCC2, NEK4, DSG2, CNOT7, BST2, FJX1, SF3B4, TAF6, CKB, NCAPG, UCP2, TERF1, EXOSC5, LIN28A, STAG2, DPYSL2, ADH5, H4C11, BRIX1, BCAT1, POLD2, DMAC1, GTF2H2, POLR2H, IDH3G, CLMP, POLR3G, NQO1, JPT1, SPRY1, RPL7A, POLR3K, FGFR1, CEBPZ, NXN, PLP1, THOP1, MYH10, SNRNP25, PSMA7, HNRNPC, REPIN1, IMPDH2, CYP19A1, DKC1, MRPL23, ILF2, TMEM183A, PDHA1, EPRS1, AKR1B1, KCNN2, YAP1, VARS1, LPCAT3, DPH6, DPPA4, ICMT, ANAPC10, LARS1, SRSF10, DDX19B, TIMM8B, ANAPC4, RNASEH2A, RPS15A, EIF2AK3, POLR2I, CKS2, NARS1, OXA1L, ZWINT, MRPS35, ID1, UNC5B, XPO1, PNRC2, TPD52, FGF2, STAR, RHPN2, BEX1, POU5F1, RNF113A, KRT19, SUCLA2, ALDOC, CENPU, ABCF2, RNPS1, RPL10L, EIF3B, DNAJB6, PDHB, OLFM1, IFITM1, GNL3, PDE9A, GLDC, RPL39L, FGFR4, SLC39A8, SQLE, SLC25A40, AXIN2, MAGED4B, HINT1, CDC23, RAP1GAP2, NDUFB2, RAD18, CENPA, NDUFA13, CDC34, GINS2, EPHA1, USP4, ECHS1, CNIH4, CRABP1, USP44, PSMD2, DSP, HSBP1, WBP11, ZIC2, UGT1A10, KPNA6, RMI2, SIRT1, SLC16A1, TUBB2A, YWHAH, E2F3, YEATS4, GABRB1, PHC1, BTF3L4, TBCE, SIKE1, KIF2A, CCNB1IP1, NME2, LYRM4, MRPS34, EHMT2, HAS2, RPSA, KDF1, RPL5, CENPN, YWHAG, P4HB, NEDD9, AGO2, EPCAM, MT1F, KXD1

Column: pone.0008960.s011.xls-human_ESC_consensus_module-Gene_Symbol
Genes (375): PAK1, PDCD2, SLC13A3, ERCC6L, MIS18A, UNG, MAT2A, WDR12, MTHFD1, RARRES2, MCM2, MAL2, CKMT1A, NUDT15, ZSCAN10, HMGB3, MCM5, ST6GAL1, PUS1, IGF2BP3, MED14, CRABP1, PTPN2, RRAS2, AURKB, MICB, FANCL, HAS3, ZNF267, RAD54B, MAK16, GART, PASK, NPM3, PTTG1, EXOSC5, ZNF589, RABGAP1L, EGLN3, BRIX1, DEK, ATP1A2, UTF1, NCAPH, SMS, CBS, BRWD1, RRM2, HELLS, NLGN4X, PYCR2, PNISR, DIDO1, TNPO3, ORC1, MFGE8, LRP8, KCNS3, CER1, POLR3G, PIM2, FRAT2, FKBP5, SLC38A1, MYO19, RFC4, DCLK1, RPS24, TEAD4, TDRP, MCM10, BUB3, GABRB3, NANOG, TUBB2B, GDF3, CTSC, BUB1B, CXADR, RAB3B, CAMKV, SYNGR3, BUB1, PRMT3, RBBP8, KPNA2, LEFTY1, MRS2, SERBP1, LRRN1, DPPA4, RNF138, PIK3CB, DSG2, PNN, SRA1, CCNA2, KRT8, DMKN, LIN28A, JARID2, PRKX, ABCE1, GAD1, ZIC3, NUDT21, ABHD17B, CD24, CRIPTO, NLN, NTHL1, ANGEL2, OLFM1, ZNF770, NFYB, FXR1, CYP2S1, CAPRIN2, SNRPN, NOP16, EPRS1, SLC7A3, LYPLA1, G3BP2, AEN, PSIP1, ACTA1, NUP37, PDK1, SIRT1, DNMT3B, RUVBL1, ITPR3, FABP5, NAA15, FOXD3, CDCA5, ADAM23, MSH6, BIRC5, FZD5, PLCB3, HESX1, FGFR1, SEMA6A, FOXO1, PPP2R2B, PAICS, HMGA1, M6PR, RCC2, SLC16A1, MDN1, TERF1, FEN1, PODXL, OAZ2, DLGAP5, KIF5C, HSPD1, TCF7L1, ROBO1, FGF2, SEPHS1, EPHA1, RFC3, PITPNC1, ETV1, MCM7, TRIM22, GJA1, SRSF7, SRSF1, ESF1, MCM3, PRPF40A, HMMR, HSPA4, EPCAM, POLE2, CHST7, ZIC2, ADGRG2, CNTNAP2, GPR19, SORL1, NFE2L3, COBL, HPS3, KIF2C, CHAF1A, PMAIP1, USP9X, NUP107, ZNF195, COCH, EXOSC9, PUS7, FGF13, CDT1, ERBB2, MAP7, MTA3, DNAJB6, AZIN1, CASP3, IDO1, MCM6, POU5F1, PROM1, LRIG1, TRIM24, NUDT1, ACTC1, SALL4, HNRNPAB, TNNT1, TFAM, ADA2, ZNF398, HSPA8, CNMD, INTS13, NODAL, LARP7, NOL11, GLDC, TMX1, CEBPZ, PCDH1, PARPBP, SCNN1A, USO1, ECT2, WDHD1, PAK1IP1, SSB, ADD2, ANOS1, IFITM1, SLC39A10, MCM4, BCL2L12, KLKB1, DSCC1, RCC1L, USP44, ACTN3, DIAPH2, CDC25A, MTF2, GNL3, GPC4, KAT7, DNA2, NOC3L, MIS18BP1, GINS4, PIPOX, ELOVL6, GPM6B, DNMT3A, PRPS1, LARGE2, PFAS, NCAPG2, SLC29A1, FZD7, SCGB3A2, RAD51AP1, IGF2BP2, KLHL7, CSE1L, MTHFD2, MAN2A1, VSNL1, GMNN, KIFC2, CRABP2, CYP26A1, KIF4A, DBNDD1, UGP2, GABRA5, TENT5B, CLDN6, CDC6, DDX21, TMEFF1, GPRC5B, NPM1, FUBP1, LSR, SLC6A8, SALL1, NTS, ARL5B, TUBB4B, CRMP1, PRKD3, PRIM1, THEMIS2, CBX5, PIMREG, ESRP1, NOLC1, CHEK1, SALL2, NDC1, SFRP1, ICE2, NMRK2, GAL, ETV4, ALPL, CCAR1, AP1M2, MGST1, SOX2, TIA1, CHEK2, SPRY4, SFRP2, GNPTAB, DLG3, SNRPA, ILF3, DHFR, EPB41L4B, AMD1, CDC20, C1QBP, PRDM14, NDUFAF4, DDIAS, AKIRIN1, PLAAT3, PLPP1, VRTN, AASS, PPP2R1B, RRP15, TMEM177, BMPR1A, PTPRZ1, BOP1, OIP5, MGME1, JADE1, SPC25, TTLL12, NOP56, HOMER1, LGR4, PPM1B, TMPO, GINS2, L1TD1, CACHD1, PRIM2, DDX18, RAP1GAP2, AUTS2, LCK, PARP1, MAD2L2, MSH2, GPR176, CCNB1, MRE11, G3BP1, LGALS8, NASP, SINHCAF, NMU

Column: pone.0008960.s011.xls-SOX2_targets_in_human_ESCs-Gene_Symbol
Genes (309): PIR, DLL1, CLIC4, SCG3, CCL2, TIMP4, PCSK5, FGF2, GNA13, NFE2L3, ADD3, LIN28A, RRAGD, ALDH7A1, HIKESHI, OBI1, AK3, CDC7, FEZ1, EGLN3, SALL1, TTF2, POLR3E, TFAP2C, ROR1, ILF3, MEGF8, CA14, H2AX, CRIM1, LEFTY2, CBX5, TOP2A, ATF3, PPAT, FZD1, HOXC4, PCYT1B, MAB21L1, GALNT3, CCN1, ZNF296, RMI1, SINHCAF, MAGED2, SC5D, ZNF281, FOXD3, JPT1, INTS2, OGA, HNRNPA1, LRP2, CYB5R2, THBS3, VWA5A, KLF5, RPL17, PRSS8, PPP2R1B, SET, EOMES, INHBA, REST, ANP32A, KCNN2, WBP11, ZNF300, NR6A1, KDR, FZD10, RPS3A, NUCKS1, ARF3, VIM, HELLS, EPM2AIP1, POLR3G, DPPA4, TCF7L1, CCN2, PPP2R3A, NEDD9, PTPN2, KIF23, NANOG, JADE1, SOS2, TALDO1, DSCC1, EXOC5, CNOT2, E2F3, PRDX1, DPYSL2, FGFR2, CISD1, PCOLCE, KLHL13, KIF11, ZFP36L1, BUB3, NMU, FAXDC2, SEMA3A, SCNN1A, GBF1, EXOSC5, POU2F1, KIF2C, COPB1, GRK3, PMAIP1, LEFTY1, PNISR, BUB1B, IDO1, ARHGEF17, AGO2, CCND1, GAD1, CDH3, HSP90AB1, SULF1, BAX, OIP5, SKA2, SLC7A5, FMO4, ZIC3, IGFBP2, ID1, HOXA1, IRX2, APEX1, NOC3L, C1orf21, ENPP2, PIPOX, DIDO1, GJA1, PIF1, SKIL, EPHA1, SNRPA, DUSP6, CASP3, RPL9, PCDH17, RPLP1, DKK1, G3BP1, ANKRD1, AXL, OLFML3, IFI16, UGT8, CDH2, MTSS1, CDYL, HAND1, BCAT1, PTGR3, GCNT2, VRTN, CBX3, SOX2, UBE2C, ORC1, SNRPD3, CDC42EP5, TUBB, MTF2, USP44, SLC44A1, PWP1, PRDM14, BMAL2, MEIS1, HNRNPL, ICMT, SLC39A1, CHEK2, KNTC1, COL21A1, BAMBI, SFRP1, ZFHX3, HBG1, PTN, H2AJ, MIDEAS, CRIPTO, TRIM16, H2BC12, SLC3A2, TPM3, CTH, FOXP1, DPYSL3, TIA1, E2F5, HDAC2, BMP7, NECTIN1, BCL9, IGF2BP1, EXOSC9, JARID2, CYP1A1, ERBB2, FRAT2, SLC7A7, OAZ2, LARP7, HBG2, NELL1, FOXN3, SNRPN, DDX21, BDH1, FUS, PRKAR2B, FKBP14, MRPL15, RGS4, ARL4D, CD99L2, DPP3, LRRN1, PLEKHA4, CDC14B, NUSAP1, GLI3, EPB41L4B, H4C14, CEP41, GPC6, PAK1, PPP1R17, CDC45, LHX2, CPS1, TRIM5, HESX1, KIF13A, SFRP2, BTG1, BMP5, EAF2, TRIM24, DHFR2, MAT2B, RRAS, ZIC2, PPM1B, FUT1, FOXO1, SMAD3, EFEMP2, ARFGEF1, SAT1, AJAP1, COL12A1, CER1, NUP160, CHST6, RIF1, SRSF7, DTNA, FGFR1, RRS1, PLEKHA8, RBM39, CENPE, NAALAD2, RAD54B, CXCL5, PRNP, RGCC, TRIM22, ISL1, SS18L2, GABARAP, FKBP7, HLTF, RASL11B, TWNK, USO1, NAE1, TSHZ1, FZD7, ZIC1, CA4, ZNF331, ENSA, AP2A1, LOXL2, SLC24A3, SERPINA1, STC1, ALPL, RPL7, SEMA6A, SSR4, BMPR2, LIAS, PLPP1, RPS18

Column: pone.0008960.s011.xls-c-Myc_targets-Gene_Symbol
Genes (378): ACO2, ASCL2, NUCLEOLIN, TFRC, COL4A2, GEMIN5, BCS1L, NRP1, KHNYN, PPAT, PLA2G4A, PAICS, STMN3, NGFR, SLBP, JUN, BID, TMEM97, IRF2, CCDC78, SERPINB1, ACOX1, IL11RA, DDX18, CDK2, NTHL1, DDX10, UCP1, SLC29A2, MYBBP1A, APP, CD63, MDM2, CCNE1, EMP1, BCL3, TGFB1, ACAD10, BMAL1, DUSP1, PPID, SLC2A4, UBALD1, ACTG1, FECH, IL2, BMAL2, PDHA1, HSD11B2, RPL19, TGFB3, FASLG, HNRNPA1, ATF4, STX5, SRD5A1, ACADM, TGFBR1, ACSS2, EIF4E, TPM2, EIF5A2, UTP14A, GPD1L, CGN, ARF4, TNFAIP2, HK2, KRTAP2-1, SSH3, SESTD1, CASP8, LBR, ATP1A2, MUC1, TERT, MON1A, RARA, TINF2, AMPD3, PLAU, SFXN4, TTLL12, DKC1, FPGS, TPM1, UROD, ATP2B4, NOLC1, VHL, FN1, XPO5, WDR12, TGFB2, HNRNPDL, METTL1, RPP40, HMOX1, BSG, SMTN, ETS2, DAB2, RABGAP1L, RHBDF1, FARSA, TGM1, UBIAD1, WT1, VMP1, NAB2, RPL6, FARSB, SPTAN1, DUSP2, APEX1, QDPR, TOP1, RCC1, PPP1R7, RBM3, H2AC6, ZNF146, FOXM1, SPTB, NME1, UBE2D4, UBA52, TFB2M, PEX3, ZNF236, NOP16, TUBA1A, CHRNB1, PTMA, MGST1, TCIRG1, GPRC5A, FAM168A, EIF4A1, OR2A4, ENO1, FCHSD1, SIM2, NEFM, IRF9, NIT1, ALG3, MTMR11, CLCN6, AEBP1, FLAD1, MCL1, BCL2, CYTH2, EPS8L1, PSMB1, TAF4B, STAT6, HNRNPA2B1, GOLGA2, ERCC1, SORD, ERBB3, HMGN2, INTS6L, AGPAT5, IFRD2, NFKB2, SERPINE1, ALS2CL, RPL3, SYNGR2, GALT, ANGEL1, PTRH2, CXCL2, MAGEA3, PA2G4, AMD1, PDLIM7, PKP1, LDHA, SLC6A15, MKNK1, NLRP1, DCAF4, PNPT1, ARF1, DHODH, MAP3K6, ADAM8, HSPD1, CR2, DDAH2, RPL23, INSM1, TRIOBP, AHNAK, VAMP1, BEND3, AKR1A1, CLDN1, RPL22, HSPA4, CDKN2B, SLITRK6, SLC12A8, CST5, ACP3, STMN1, IMP4, GPATCH4, WDR74, HIF1A, CFLAR, ITGA6, NPM1, ID2, RPS15A, INSR, PRR5, LSG1, FXN, PER1, VAMP2, HSPE1, IMPA2, DDX28, ATIC, CDK4, BRCA2, CCNA2, ID3, LTBP2, PFKM, FGF11, CDCA8, AHSG, UCP3, GNL3, FUT1, RPS6, ELK1, NLE1, MYBL2, CFDP1, TP53, AKAP12, SLC19A1, MET, NME2, ICAM1, OCA2, E2F1, MAN2A2, DUOX1, COL4A1, ALDH2, EPB42, CCKBR, TGM2, FGFBP1, SCFD2, EXOSC5, THBS1, ISG20, COL8A2, GSK3B, CEBPA, APC, RNASEH2A, IL13, CCDC86, NRAS, PC, POLD2, MSN, POLB, PI3, JUNB, PHB1, HS6ST2, DCK, BBC3, NTN3, LAMC2, ODC1, TRMT1, MYC, PMM2, OSBP2, MICAL1, FKBP4, MPO, PDP1, ABCC3, ADGRF1, MEAK7, SORL1, GAL, GPR4, HERPUD1, NDE1, RUNX1, ALDH1B1, CDKN1A, DHRS1, SLC4A2, CCNG2, GSTP1, RCL1, FGFR4, NTF4, SLC6A8, PRTN3, MEN1, SAT1, WSB1, NUFIP1, GADD45A, RABEPK, PES1, LTB, CCND2, PLEKHG2, TWNK, COL1A1, AKAP1, IPO4, NHERF2, BAX, TCF12, YPEL3, NOP56, PLEC, LMNA, COL5A1, CEACAM5, RPL13A, MCOLN2, NOL6, SUPV3L1, AIMP2, MCM7, HMBS, FLNB, PTEN, ITGB1, PHF1, MST1R, RRP9, CSTB, CASP9, SMURF1, UTP4, CAD, NBN, TXN, DGKA, FARP1, ZNF667, PRKDC, FASN, IRF3, HSPA6, PCYOX1L, HSPA8, DUSP22, ZBED2, ACHE, CTSF, PCOLCE2, ANAPC1, TCOF1, SRM, HOXD13, EPHX1, CD79B

Column: pone.0008960.s009.xls-Feuil1-Gene_Symbol
Caption: directly deregulated downstream of SOX2 in lung SCC (Figure 5 panel A and B, **Table S3**)  Known SOX2 target genes significantly correlated to SOX2 expression in human lung SCC. Union of the 71 SOX2 activated target genes significantly correlated to SOX2 expression and the 26 SOX2 repressed genes significantly anti-correlated to its expression in lung SCC (97 genes in total).(0.04 MB XLS)  Click here for additional data file
Genes (94): BCL9, E2F3, SLC7A7, PPAT, CDC7, LRP2, PWP1, THBS3, SLC3A2, GCNT2, SERPINA1, EFEMP2, FGF2, APEX1, UBE2C, SC5D, NAE1, KIF2C, VIM, FZD7, CDYL, FUS, PRDX1, ILF3, RPLP1, PIR, CCN1, HNRNPL, RIF1, ARFGEF1, HLTF, GJA1, SNRPD3, BMP7, EPHA1, H2AX, TPM3, POU2F1, PMAIP1, RRS1, RPS18, KIF11, RRAS, TALDO1, JARID2, CPS1, G3BP1, GNA13, IGFBP2, ALDH7A1, KNTC1, MEIS1, CCL2, TUBB, BMPR2, CDH3, PAK1, KIF23, TOP2A, CDC45, GALNT3, OIP5, FRAT2, CCN2, ANKRD1, GABARAP, SNRPA, NFE2L3, NEDD9, NUP160, EPM2AIP1, TIA1, CRIM1, ARHGEF17, CA4, AGO2, RPL7, ATF3, CDH2, BUB1B, SKIL, HDAC2, KDR, CHEK2, BUB3, SET, TFAP2C, PCDH17, DDX21, ORC1, CENPE, COL21A1, TTF2, GAD1
